Gene lists read by software from the paper's tables and supplementary files (Rummagene). Names were converted to human gene symbols, whatever the organism studied; row order is not kept.

Genes (77): AIM2 ARHGEF11 ASH1L ATP6V0A4 CADM3 CADPS2 CCT3 CDH23 CFTR CHCHD3 COL13A1 CPA2 CTTNBP2 DDIT4 DLG5 ETV3L EXOC4 FAM149B1 FAM78B FDPS FLNC FSCN3 GARIN1A GLMP GRM8 HCN3 IGSF8 IMPDH1 INSRR KCND2 KIRREL1 LMNA LMX1A LRGUK LY9 MEX3A MKLN1 MSTO1 MTX1 MYPN NAXE NDST2 NDUFS2 NIT1 NME7 OLFML2B OR10J1 OR10K1 OR6P1 P4HA1 PCP4L1 PLAU PTPRZ1 RBM28 RHBG RUSC1 SCAMP3 SFTPA2 SGPL1 SLC19A2 SMO SPTA1 SVOPL SYNPO2L TET1 TMEM79 TNPO3 TRIM46 TTC24 UBE2H UNC5B VANGL2 VCL VSIR WDR91 ZNF503 ZSWIM8
Column: IJC-146-1568-s001.docx-4-GENE
Caption: = 7.3E−04 with rs2134095 being the peak marker (Fig. 3 a, Supporting Information Table **S1**)  Table S1 Markers and LOD scores at chromosome 3p25.2‐p22.3 linkage region (29–57 cM). The 95% confidence interval consists of one LOD drop from the maximum LOD score found under the exponential model with a peak linkage at rs2293787 (in bold). Additional markers included for fine mapping of the region are indicated with an asterisk Table S2. Markers and LOD scores at chromosome 7 linkage region (129–148 cM). The 95% confidence interval consists of one LOD drop from the maximum LOD score found under the exponential model at rs6953296 (in bold). Additional markers included for fine mapping of the region are indicated with an asterisk Table S3. Markers and LOD scores at chromosome 10 linkage region (87–106 cM). The 95% confidence interval consists of one LOD drop from the maximum LOD score found under the exponential model at rs885822 (in bold). Additional markers included for fine mapping of the region are indicated with an asterisk Table S4. Linkage contribution for each CRC family at linkage peaks on chromosome 1, 7 and 10. The maximum LOD score at each peak marker is reported, using the Kong and Cox method (LOD) Table S5. List of 89 rare variants (SNVs) that were used for the family‐based association analysis. All variants were found in heterozygous state. The missense variants were selected based on their pathogenicity in at least 3 of the 6 predictor tools (0.25 score was added in case the prediction was not available) Figure S1. Linkage peak regions identified on chromosome 1 across 10 sets of linkage analysis (from 1 to 10) using random SNPs from a selection of 4,539 WES‐derived markers. A linkage peak greater than 2 was identified in all 10 replicates either under a linear model (black line) or exponential model (blue line), or both. Figure S2. Linkage peak regions identified on chromosome 7 across 10 sets of linkage analysis (from 1 to 10) using random SNPs from a selection of 2,117 WES‐derived markers. A linkage peak greater than 2 was identified in all 10 replicates either under a linear model (black line) or exponential model (blue line), or both. Figure S3. Linkage peak regions identified on chromosome 10 across 10 sets of linkage analysis (from 1 to 10) using random SNPs from a selection of 2,094 WES‐derived markers. A linkage peak greater than 2 was identified in all 10 replicates either under a linear model (black line) or exponential model (blue line), or both. Figure S4. Pathway analysis for candidate genes arising from the family‐based association analysis with nominally significant association (p‐value < 0.05). Networks containing any of the GESE genes as well as some hereditary CRC or cancer predisposition genes were considered of interest. Continuous lines represent direct interactions and dashed lines correspond to indirect interactions. Shaded nodes represented genes from our input set and empty nodes are those that IPA automatica [...]

Paper: PMC7004061
